Source: Rummagene, which extracts columns of genes from supplementary tables. Genes are given as human symbols even where the study used another organism, and not in the table's order.

Genes (7): CAV3, CDH15, CHRNA1, ORAI1, P2RX6, SLC19A2, SLC29A2
Column: v1.xml-Table_2-Gene

Genes (885): AAMDC, ABCC12, ABCC9, ABLIM2, ABRA, ACACB, ACADM, ACADS, ACADVL, ACHE, ACO2, ACOT6, ACSL1, ACSS2, ACTA1, ACTN2, ACTN3, ACYP2, ADCY2, ADCY9, ADHFE1, ADPRHL1, ADRM1, ADSL, ADSS1, AFAP1L1, AFG3L2, AGBL1, AGL, AGMAT, AIMP2, AK1, AK3, AKAP1, AKAP6, ALDOA, ALKBH5, ALPK2, ALPK3, AMDHD1, AMOTL1, AMPD1, AMPD3, ANK1, ANK2, ANKRD2, ANKRD23, ANKRD9, ANO5, APOBEC2, APOL5, ARID5B, ARIH1, ARL6IP6, ARRDC2, ART1, ART3, ART5, ARX, ASB10, ASB11, ASB12, ASB14, ASB15, ASB16, ASB18, ASB2, ASB4, ASB5, ASB8, ATOH8, ATP1A2, ATP1B4, ATP2A1, ATP2A2, ATP2B2, ATP5F1B, ATP5F1D, ATP5ME, ATP5PB, ATXN7L2, AVIL, B3GALT1, BAG3, BCDIN3D, BCL2L13, BCL6, BEST3, BHLHE41, BIN1, BLCAP, BOP1, BTBD1, BTBD6, BZW2, C10orf71, C15orf61, C19orf47, C1QTNF9, C1orf21, C22orf39, C4orf54, CA3, CAB39, CACNA1S, CACNA2D1, CACNA2D3, CACNB1, CACNG1, CACNG6, CALML6, CAMK2A, CAMK2B, CAMK2G, CAND2, CAP2, CAPN3, CARM1, CARNS1, CASQ1, CASTOR2, CAV3, CAVIN4, CCDC28B, CCDC43, CCDC69, CCR3, CD99L2, CDC37L1, CDH13, CDH15, CDH4, CDNF, CECR2, CEP85, CES3, CFAP46, CFAP61, CFL2, CHAC1, CHAF1B, CHCHD10, CHCHD3, CHMP1B, CHRNA1, CHRNA10, CHRNB1, CHRND, CHRNG, CIMAP1D, CIMIP2B, CIPC, CIROZ, CKM, CKMT2, CLCN1, CLCN4, CLIC5, CLIP4, CLTCL1, CMBL, CMYA5, CNKSR1, CNTFR, COA8, COBL, COQ10A, COQ8A, COQ9, CORO6, COX10, COX5A, COX5B, COX6A2, COX7A1, COX7B, COX7C, CPT1B, CRAT, CRYAB, CS, CSDE1, CSRP3, CTDNEP1, CTNNA3, CUL4A, CUTC, CYB5R1, CYC1, DAPK2, DBNDD1, DCAF6, DCUN1D2, DDIT4L, DDN, DENND2C, DEPTOR, DES, DGCR6, DGKD, DHRS7, DHRS7C, DIAPH1, DLD, DMRT2, DNAJB5, DNASE1L1, DOK5, DOK7, DPF3, DPRX, DTNA, DUSP26, DUSP29, DUSP3, DVL1, DYRK1B, DYSF, E2F8, EBAG9UORF, ECH1, ECHDC3, ECPAS, EEF1A2, EEPD1, EFR3B, EGF, EGLN1, EHBP1L1, EIF3J, EIF4G1, EMC10, EMC6, EN1, ENAM, ENDOG, ENO3, ENTREP1, EPDR1, EPM2A, ERCC4, ERFE, ESRRA, ETFA, EXTL1, EYA4, FABP3, FAM184B, FAM220A, FAM222B, FAM47E-STBD1, FAM78A, FBP2, FBXL17, FBXO10, FBXO31, FBXO32, FBXO40, FEM1A, FGF13, FGF6, FGF8, FHIP1A, FHL1, FHL3, FHOD1, FILIP1, FITM1, FKBP3, FKBP5, FLII, FLNC, FNDC5, FOXO1, FRMD3, FSD2, FXR1, FXR2, FXYD1, FYCO1, FZD9, GADD45A, GADL1, GAMT, GAPDH, GBE1, GBX1, GDNF, GLRX, GLRX5, GLUL, GMPR, GOT1, GOT2, GPATCH4, GPD1, GPD1L, GPR157, GPR85, GPT2, GREB1L, GRIP2, GRSF1, GTF2IRD1, GYG1, GYS1, H4C8, HADHA, HADHB, HCFC1R1, HDAC4, HECTD1, HEXIM2, HHATL, HIF1AN, HINT3, HJV, HOMER1, HOXA10, HOXC10, HOXC11, HOXC8, HOXC9, HRC, HS3ST5, HSPA2, HSPB2, HSPB3, HSPB6, HSPB7, HSPB8, HTD2, HYAL4, IDH2, IDI2, IGDCC4, IGF2R, IGFN1, IL12RB2, IL17D, IL6R, ILRUN, IMPA2, IP6K3, IPO13, IQSEC2, ITGA7, ITGB1BP2, ITGB6, ITIH6, JPH1, JPH2, JSRP1, KBTBD12, KBTBD13, KCNA7, KCNJ11, KCNJ12, KCNQ5, KCNS3, KCNT1, KEAP1, KIAA0408, KIAA1217, KIF13A, KIF1B, KIF1C, KLHDC3, KLHL21, KLHL30, KLHL31, KLHL33, KLHL34, KLHL38, KLHL40, KLHL41, KLLN, KPNA3, KPNA4, KRTAP19-3, KY, LBX1, LDB3, LGR5, LIMCH1, LIMS3, LIMS4, LIN7B, LINGO4, LMCD1, LMO1, LMOD2, LMOD3, LOC122455342, LOC127903862, LOC128031834, LOC128031837, LOC128071544, LOC128071547, LOC128092253, LOC128125814, LOC128125822, LPIN1, LRRC14B, LRRC2, LRRC20, LRRC30, LRRC38, LRRC39, LRRC3B, LRRC66, LRTM1, LSMEM1, LSMEM2, MACROD1, MAFA, MAMSTR, MAP2K2, MAP2K6, MAP3K20, MAP3K7CL, MAP4, MAP7D1, MAPK12, MAPKAPK3, MAPT, MAST2, MB, MDH2, MEF2C, MEF2D, MESP1, MFN2, MIB2, MID1IP1, MINAR2, MIOS, MIURF, MKKS, MKNK2, MLF1, MLIP, MLXIP, MN1, MRLN, MRPL14, MRPL15, MRPL41, MRPS15, MRPS24, MSS51, MSTN, MT-ND5, MT-ND6, MT1X, MTLN, MUSK, MUSTN1, MYADML2, MYBPC1, MYBPC2, MYBPH, MYF5, MYF6, MYH1, MYH13, MYH14, MYH2, MYH3, MYH4, MYH7, MYH7B, MYH8, MYL1, MYL11, MYL12A, MYL2, MYL3, MYL6B, MYLK2, MYLK3, MYLK4, MYO18A, MYO18B, MYOD1, MYOG, MYOM1, MYOM2, MYOM3, MYORG, MYOT, MYOZ1, MYOZ2, MYOZ3, MYPN, NAA50, NANOS1, NATD1, NDRG2, NDUFA12, NDUFAF5, NDUFB10, NDUFB11, NDUFB3, NDUFB4, NDUFB9, NDUFC1, NDUFS1, NDUFS2, NDUFS3, NDUFS6, NDUFS7, NDUFV2, NDUFV3, NEB, NEDD4, NEDD8-MDP1, NEURL1, NEXN, NFE2L1, NFIC, NFIX, NGRN, NIPSNAP2, NIPSNAP3B, NKAIN1, NMRK2, NNT, NODAL, NOS1, NPHP1, NPLOC4, NRAP, NRDC, NT5C1A, NT5C3A, NT5M, NTF4, NXPE3, OBSCN, OGDH, OIP5, OPN4, OPRK1, OPTN, ORAI1, OSBPL11, OSBPL6, P2RX6, P2RY2, PABPC4, PACS2, PACSIN3, PADI2, PAM16, PARVB, PAX3, PAX7, PCBD2, PCDHB1, PCNT, PDCD2L, PDE4DIP, PDGFA, PDHA1, PDHX, PDK2, PDK4, PDLIM1, PDLIM3, PDLIM5, PDLIM7, PEBP4, PERM1, PFKFB1, PFKFB3, PFKM, PGAM2, PGBD4, PGM1, PGPEP1L, PHKA1, PHKB, PHKG1, PHTF2, PHYH, PINK1, PITX2, PITX3, PKDCC, PKIA, PKM, PLA2G15, PLA2G4C, PLAAT1, PLCD3, PLCD4, PLCL2, PLEC, PLEKHF1, PLIN4, PLIN5, PLN, PLPP7, POLR3E, POPDC1, POPDC3, PPDPFL, PPM1J, PPM1N, PPP1R14C, PPP1R1A, PPP1R27, PPP1R3A, PPP1R3B, PPP1R3C, PPP1R3F, PPP2R3A, PPP2R3B, PPP3CB, PRADC1, PRAMEF9, PREP, PRKAA2, PRKAB2, PRKACA, PRKAG3, PRKAR2A, PRKCQ, PRKN, PROB1, PRODH, PRR33, PRSS56, PSMA7, PSMC1, PSMD2, PSMD3, PSMD8, PSME4, PSTPIP2, PTGDR2, PTGES3L, PTGES3L-AARSD1, PTP4A1, PTP4A3, PTPN3, PYGM, RAB12, RAB5IF, RAD23A, RAPGEF1, RAPSN, RASA4, RASA4B, RASGRP3, RASL10B, RBFOX1, RBM24, RBM38, RCSD1, RETREG1, RGMA, RGS9BP, RHOBTB1, RILP, RILPL1, RNF123, RNF144B, RNF157, RNF220, RORC, RPL3L, RPP14, RPP25L, RPUSD4, RRAD, RRAGD, RRP12, RTN2, RTP2, RXRA, RXRG, RYR1, RYR3, S100A1, SAMD4A, SAMM50, SATB1, SBK1, SCHIP1, SCN1B, SCN4A, SDHA, SDHB, SELENOW, SEMA6C, SGCA, SGCB, SGCD, SGCG, SH2B2, SH2D1B, SH3BGR, SH3RF2, SHISA2, SHISA4, SIM1, SIRT2, SIX1, SIX2, SIX4, SLC16A10, SLC16A3, SLC19A2, SLC20A2, SLC22A3, SLC22A5, SLC25A11, SLC25A12, SLC25A30, SLC25A34, SLC25A4, SLC25A48, SLC29A2, SLC2A4, SLC2A5, SLC36A2, SLC43A2, SLC7A6, SLC8A3, SLCO5A1, SLITRK4, SLN, SMARCD3, SMCO1, SMIM10L3, SMPX, SMTNL1, SMTNL2, SMYD1, SNAI3, SNN, SNRNP25, SNTA1, SPAG7, SPDYE12, SPDYE2B, SPEGNB, SPTB, SQSTM1, SRL, SRPK3, SSH2, ST3GAL3, STAC3, STBD1, STIMATE-MUSTN1, STK25, STRIP2, STRIT1, STYXL2, SUCLA2, SUPT20HL2, SVIL, SYNC, SYNE2, SYNM, SYNPO, SYNPO2, SYNPO2L, SYPL2, TACC2, TAL2, TARS3, TBC1D17, TBC1D4, TBPL2, TBX1, TBX15, TCAP, TCEA3, TCF15, TEAD4, TFEB, TM6SF1, TMEM108, TMEM11, TMEM140, TMEM143, TMEM182, TMEM201, TMEM233, TMEM266, TMEM38A, TMEM38B, TMEM52, TMEM70, TMOD1, TMOD4, TNFRSF13B, TNNC1, TNNC2, TNNI1, TNNI2, TNNT1, TNNT3, TOM1, TPI1, TPM1, TPM2, TPM3, TPT1, TRAK1, TRDN, TRIM45, TRIM54, TRIM55, TRIM63, TRIM7, TRIM72, TRIP10, TRO, TRPT1, TRPV3, TTLL11, TTN, TUBA4A, TUBA8, TWF2, TXLNB, UACA, UBAC1, UBE2B, UBE2D1, UBE2D4, UBE2G1, UBE2QL1, UBFD1, UBR3, UCP3, ULBP3, UNC45B, UPK3A, UQCC5, UQCC6, UQCR11, UQCRB, UQCRC1, UQCRFS1, USO1, USP13, USP2, USP25, USP28, USP38, USP6, UTP11, VDAC1, VDAC3, VGLL2, WDR62, WIPF3, WIPI1, WNK2, WNT9A, WWP1, XIRP1, XIRP2, XPO4, XTBD1, YBX1, YBX3, YIPF7, YWHAG, ZBED1, ZBTB47, ZFAND5, ZNF106, ZNF423, ZNF530, ZNF703, ZNF784, ZNF865, ZYG11B
Column: mmc4.xlsx-Raw_data_HPA-Gene

Genes (884): AAMDC, ABCC12, ABCC9, ABLIM2, ABRA, ACACB, ACADM, ACADS, ACADVL, ACHE, ACO2, ACOT6, ACSL1, ACSS2, ACTA1, ACTN2, ACTN3, ACYP2, ADCY2, ADCY9, ADHFE1, ADPRHL1, ADRM1, ADSL, ADSS1, AFAP1L1, AFG3L2, AGBL1, AGL, AGMAT, AIMP2, AK1, AK3, AKAP1, AKAP6, ALDOA, ALKBH5, ALPK2, ALPK3, AMDHD1, AMOTL1, AMPD1, AMPD3, ANK1, ANK2, ANKRD2, ANKRD23, ANKRD9, ANO5, APOBEC2, APOL5, ARID5B, ARIH1, ARL6IP6, ARRDC2, ART1, ART3, ART5, ARX, ASB10, ASB11, ASB12, ASB14, ASB15, ASB16, ASB18, ASB2, ASB4, ASB5, ASB8, ATOH8, ATP1A2, ATP1B4, ATP2A1, ATP2A2, ATP2B2, ATP5F1B, ATP5F1D, ATP5ME, ATP5PB, ATXN7L2, AVIL, B3GALT1, BAG3, BCDIN3D, BCL2L13, BCL6, BEST3, BHLHE41, BIN1, BLCAP, BOP1, BTBD1, BTBD6, BZW2, C10orf71, C15orf61, C19orf47, C1QTNF9, C1orf21, C22orf39, C4orf54, CA3, CAB39, CACNA1S, CACNA2D1, CACNA2D3, CACNB1, CACNG1, CACNG6, CALML6, CAMK2A, CAMK2B, CAMK2G, CAND2, CAP2, CAPN3, CARM1, CARNS1, CASQ1, CASTOR2, CAV3, CAVIN4, CCDC28B, CCDC43, CCDC69, CCR3, CD99L2, CDC37L1, CDH13, CDH15, CDH4, CDNF, CECR2, CEP85, CES3, CFAP46, CFAP61, CFL2, CHAC1, CHAF1B, CHCHD10, CHCHD3, CHMP1B, CHRNA1, CHRNA10, CHRNB1, CHRND, CHRNG, CIMAP1D, CIMIP2B, CIPC, CIROZ, CKM, CKMT2, CLCN1, CLCN4, CLIC5, CLIP4, CLTCL1, CMBL, CMYA5, CNKSR1, CNTFR, COA8, COBL, COQ10A, COQ8A, COQ9, CORO6, COX10, COX5A, COX5B, COX6A2, COX7A1, COX7B, COX7C, CPT1B, CRAT, CRYAB, CS, CSDE1, CSRP3, CTDNEP1, CTNNA3, CUL4A, CUTC, CYB5R1, CYC1, DAPK2, DBNDD1, DCAF6, DCUN1D2, DDIT4L, DDN, DENND2C, DEPTOR, DES, DGCR6, DGKD, DHRS7, DHRS7C, DIAPH1, DLD, DMRT2, DNAJB5, DNASE1L1, DOK5, DOK7, DPF3, DPRX, DTNA, DUSP13B, DUSP26, DUSP29, DUSP3, DVL1, DYRK1B, DYSF, E2F8, EBAG9UORF, ECH1, ECHDC3, ECPAS, EEF1A2, EEPD1, EFR3B, EGF, EGLN1, EHBP1L1, EIF3J, EIF4G1, EMC10, EMC6, EN1, ENAM, ENDOG, ENO3, ENTREP1, EPDR1, EPM2A, ERCC4, ERFE, ESRRA, ETFA, EXTL1, EYA4, FABP3, FAM184B, FAM220A, FAM222B, FAM47E-STBD1, FAM78A, FBP2, FBXL17, FBXO10, FBXO31, FBXO32, FBXO40, FEM1A, FGF13, FGF6, FGF8, FHIP1A, FHL1, FHL3, FHOD1, FILIP1, FITM1, FKBP3, FKBP5, FLII, FLNC, FNDC5, FOXO1, FRMD3, FSD2, FXR1, FXR2, FXYD1, FYCO1, FZD9, GADD45A, GADL1, GAMT, GAPDH, GBE1, GBX1, GDNF, GLRX, GLRX5, GLUL, GMPR, GOT1, GOT2, GPATCH4, GPD1, GPD1L, GPR157, GPR85, GPT2, GREB1L, GRIP2, GRSF1, GTF2IRD1, GYG1, GYS1, H4C8, HADHA, HADHB, HCFC1R1, HDAC4, HECTD1, HEXIM2, HHATL, HIF1AN, HINT3, HJV, HOMER1, HOXA10, HOXC10, HOXC11, HOXC8, HOXC9, HRC, HS3ST5, HSPA2, HSPB2, HSPB3, HSPB6, HSPB7, HSPB8, HTD2, HYAL4, IDH2, IDI2, IGDCC4, IGF2R, IGFN1, IL12RB2, IL17D, IL6R, ILRUN, IMPA2, IP6K3, IPO13, IQSEC2, ITGA7, ITGB1BP2, ITGB6, ITIH6, JPH1, JPH2, JSRP1, KBTBD12, KBTBD13, KCNA7, KCNJ11, KCNJ12, KCNQ5, KCNS3, KCNT1, KEAP1, KIAA0408, KIAA1217, KIF13A, KIF1B, KIF1C, KLHDC3, KLHL21, KLHL30, KLHL31, KLHL33, KLHL34, KLHL38, KLHL40, KLHL41, KLLN, KPNA3, KPNA4, KRTAP19-3, KY, LBX1, LDB3, LGR5, LIMCH1, LIMS3, LIMS4, LIN7B, LINGO4, LMCD1, LMO1, LMOD2, LMOD3, LOC122455342, LOC127903862, LOC128031834, LOC128031837, LOC128071544, LOC128071547, LOC128092253, LOC128125814, LOC128125822, LOC128706665, LPIN1, LRRC14B, LRRC2, LRRC20, LRRC30, LRRC38, LRRC39, LRRC3B, LRRC66, LRTM1, LSMEM1, LSMEM2, MACROD1, MAFA, MAMSTR, MAP2K2, MAP2K6, MAP3K20, MAP3K7CL, MAP4, MAP7D1, MAPK12, MAPKAPK3, MAPT, MAST2, MB, MDH2, MEF2C, MEF2D, MESP1, MFN2, MIB2, MID1IP1, MINAR2, MIOS, MIURF, MKNK2, MLF1, MLIP, MLXIP, MN1, MRLN, MRPL14, MRPL15, MRPL41, MRPS15, MRPS24, MSS51, MSTN, MT1X, MTLN, MUSK, MUSTN1, MYADML2, MYBPC1, MYBPC2, MYBPH, MYF5, MYF6, MYH1, MYH13, MYH14, MYH2, MYH3, MYH4, MYH7, MYH7B, MYH8, MYL1, MYL11, MYL12A, MYL2, MYL3, MYL6B, MYLK2, MYLK3, MYLK4, MYO18A, MYO18B, MYOD1, MYOG, MYOM1, MYOM2, MYOM3, MYORG, MYOT, MYOZ1, MYOZ2, MYOZ3, MYPN, NAA50, NANOS1, NATD1, NDRG2, NDUFA12, NDUFAF5, NDUFB10, NDUFB11, NDUFB3, NDUFB4, NDUFB9, NDUFC1, NDUFS1, NDUFS2, NDUFS3, NDUFS6, NDUFS7, NDUFV2, NDUFV3, NEB, NEDD4, NEDD8-MDP1, NEURL1, NEXN, NFE2L1, NFIC, NFIX, NGRN, NIPSNAP2, NIPSNAP3B, NKAIN1, NMRK2, NNT, NODAL, NOS1, NPHP1, NPLOC4, NRAP, NRDC, NT5C1A, NT5C3A, NT5M, NTF4, NXPE3, OBSCN, OGDH, OIP5, OPN4, OPRK1, OPTN, ORAI1, OSBPL11, OSBPL6, P2RX6, P2RY2, PABPC4, PACS2, PACSIN3, PADI2, PAM16, PARVB, PAX3, PAX7, PCBD2, PCDHB1, PCNT, PDCD2L, PDE4DIP, PDGFA, PDHA1, PDHX, PDK2, PDK4, PDLIM1, PDLIM3, PDLIM5, PDLIM7, PEBP4, PERM1, PFKFB1, PFKFB3, PFKM, PGAM2, PGBD4, PGM1, PGPEP1L, PHKA1, PHKB, PHKG1, PHTF2, PHYH, PINK1, PITX2, PITX3, PKDCC, PKIA, PKM, PLA2G15, PLA2G4C, PLAAT1, PLCD3, PLCD4, PLCL2, PLEC, PLEKHF1, PLIN4, PLIN5, PLN, PLPP7, POLR3E, POPDC1, POPDC3, PPDPFL, PPM1J, PPM1N, PPP1R14C, PPP1R1A, PPP1R27, PPP1R3A, PPP1R3B, PPP1R3C, PPP1R3F, PPP2R3A, PPP2R3B, PPP3CB, PRADC1, PRAMEF9, PREP, PRKAA2, PRKAB2, PRKACA, PRKAG3, PRKAR2A, PRKCQ, PRKN, PROB1, PRODH, PRR33, PRSS56, PSMA7, PSMC1, PSMD2, PSMD3, PSMD8, PSME4, PSTPIP2, PTGDR2, PTGES3L, PTGES3L-AARSD1, PTP4A1, PTP4A3, PTPN3, PYGM, RAB12, RAB5IF, RAD23A, RAPGEF1, RAPSN, RASA4, RASA4B, RASGRP3, RASL10B, RBFOX1, RBM24, RBM38, RCSD1, RETREG1, RGMA, RGS9BP, RHOBTB1, RILP, RILPL1, RNF123, RNF144B, RNF157, RNF220, RORC, RPL3L, RPP14, RPP25L, RPUSD4, RRAD, RRAGD, RRP12, RTN2, RTP2, RXRA, RXRG, RYR1, RYR3, S100A1, SAMD4A, SAMM50, SATB1, SBK1, SCHIP1, SCN1B, SCN4A, SDHA, SDHB, SELENOW, SEMA6C, SGCA, SGCB, SGCD, SGCG, SH2B2, SH2D1B, SH3BGR, SH3RF2, SHISA2, SHISA4, SIM1, SIRT2, SIX1, SIX2, SIX4, SLC16A10, SLC16A3, SLC19A2, SLC20A2, SLC22A3, SLC22A5, SLC25A11, SLC25A12, SLC25A30, SLC25A34, SLC25A4, SLC25A48, SLC29A2, SLC2A4, SLC2A5, SLC36A2, SLC43A2, SLC7A6, SLC8A3, SLCO5A1, SLITRK4, SLN, SMARCD3, SMCO1, SMIM10L3, SMPX, SMTNL1, SMTNL2, SMYD1, SNAI3, SNN, SNRNP25, SNTA1, SPAG7, SPDYE12, SPDYE2B, SPEGNB, SPTB, SQSTM1, SRL, SRPK3, SSH2, ST3GAL3, STAC3, STBD1, STIMATE-MUSTN1, STK25, STRIP2, STRIT1, STYXL2, SUCLA2, SUPT20HL2, SVIL, SYNC, SYNE2, SYNM, SYNPO, SYNPO2, SYNPO2L, SYPL2, TACC2, TAL2, TARS3, TBC1D17, TBC1D4, TBPL2, TBX1, TBX15, TCAP, TCEA3, TCF15, TEAD4, TFEB, TM6SF1, TMEM108, TMEM11, TMEM140, TMEM143, TMEM182, TMEM201, TMEM233, TMEM266, TMEM38A, TMEM38B, TMEM52, TMEM70, TMOD1, TMOD4, TNFRSF13B, TNNC1, TNNC2, TNNI1, TNNI2, TNNT1, TNNT3, TOM1, TPI1, TPM1, TPM2, TPM3, TPT1, TRAK1, TRDN, TRIM45, TRIM54, TRIM55, TRIM63, TRIM7, TRIM72, TRIP10, TRO, TRPT1, TRPV3, TTLL11, TTN, TUBA4A, TUBA8, TWF2, TXLNB, UACA, UBAC1, UBE2B, UBE2D1, UBE2D4, UBE2G1, UBE2QL1, UBFD1, UBR3, UCP3, ULBP3, UNC45B, UPK3A, UQCC5, UQCC6, UQCR11, UQCRB, UQCRC1, UQCRFS1, USO1, USP13, USP2, USP25, USP28, USP38, USP6, UTP11, VDAC1, VDAC3, VGLL2, WDR62, WIPF3, WIPI1, WNK2, WNT9A, WWP1, XIRP1, XIRP2, XPO4, XTBD1, YBX1, YBX3, YIPF7, YWHAG, ZBED1, ZBTB47, ZFAND5, ZNF106, ZNF423, ZNF530, ZNF703, ZNF784, ZNF865, ZYG11B
Column: mmc4.xlsx-Raw_data_HPA-Ensembl

Genes (73): ACTA1, ACTN2, ACTN3, ADSS1, AGL, AK1, ALDOA, ANK1, ARX, ATP1A2, ATP2A1, ATP2A2, CA3, CAMK2A, CAMK2B, CFL2, CKM, CKMT2, CLTCL1, DTNA, EEF1A2, EGF, ENO3, FABP3, FBP2, FBXO40, FHL1, FXR1, GAPDH, GOT2, GRIP2, GYS1, IDH2, KIF1B, KIF1C, KLHL41, KY, LDB3, MB, MYH1, MYH2, MYH4, MYH7, MYH8, MYL1, MYLK2, MYOG, NEB, NOS1, NRAP, OBSCN, PACSIN3, PCNT, PDLIM3, PDLIM5, PGAM2, PGM1, PPP1R3A, PRKCQ, PYGM, RASA4, RYR1, SATB1, SGCG, SLC25A11, SYNPO2L, TNNC1, TPM2, TPM3, USP13, VDAC3, XIRP2, ZNF106
Column: mmc4.xlsx-Filtered_data_HPA-Gene; mmc4.xlsx-Filtered_data_HPA-Ensembl

Genes (97): ABLIM2, ACTA1, ADCY2, AGBL1, AGL, AMPD1, ANKRD2, ARPP21, ART3, ASB5, ATP1A2, ATP1B1, BCL6, BIN1, C1orf21, CA3, CAP2, CIRBP, CKM, CLIP1, CMYA5, CORO6, DENND2C, DEPTOR, DES, ENO3, EYA4, FBXO32, FHL1, FHL3, FILIP1L, FKBP5, FLNC, GAPDH, HNRNPA2B1, HNRNPDL, HNRNPU, HSPB1, HSPB7, HSPB8, IGFBP5, KCNQ5, KIAA1217, KLHL41, LMCD1, LRRC2, MEF2C, MT1X, MYBPC1, MYBPC2, MYF6, MYH1, MYH2, MYL1, MYL11, MYOT, MYOZ1, MYPN, NDRG2, NEB, NRAP, OBSCN, PCNT, PDE4D, PDE4DIP, PDLIM3, PFKM, PHKG1, PLCD4, PPP1R27, PYGM, RBM24, RYR1, SESN1, SLC38A2, SLN, SMG1, SPPL2A, STAC3, SVIL, TCAP, TNKS2, TNNC1, TNNC2, TNNI1, TNNT1, TPD52L1, TPM2, TPM3, TRDN, TRIM54, TRIM63, TXLNB, UACA, USP54, XIRP2, YBX3
Column: mmc5.xlsx-Filtered_data_CellxGene-Gene

Genes (478): ABCA1, ABCA5, ABCA7, ABCB10, ABCB6, ABCC1, ABCC5, ABCF2, ABHD17B, ABHD3, ABRA, ACHE, ACSL1, ACTN2, ACTN3, ADCY2, ADCY9, ADH1C, ADRM1, AGTR1, AHCYL1, AKT2, AMOT, AMOTL1, ANK1, ANKRD27, ANO5, ANO6, ANOS1, ANXA7, AP2A1, ARL8B, ARPC2, ARRDC2, ARRDC3, ART1, ART3, ASPH, ATF4, ATG9A, ATIC, ATP1A2, ATP1B1, ATP1B4, ATP2A1, ATP2A2, ATP2B1, ATP6V0A1, ATP8A1, AXIN1, BEST3, BIN1, CA2, CAB39, CACNA1S, CACNA2D1, CACNB1, CACNG1, CACNG6, CALM1, CAP2, CAPN3, CAV3, CAVIN4, CCDC25, CD55, CD99L2, CDH15, CDK7, CDV3, CFAP126, CHD1L, CHERP, CHMP1B, CHMP6, CHRNA1, CHRNA10, CHRNB1, CHRND, CHRNG, CHUK, CIZ1, CKAP5, CLCN1, CLCN4, CLEC2B, CLINT1, CLIP1, CMYA5, CNKSR1, CNNM3, CNOT12, CNST, CNTFR, COA6, COBL, CPEB3, CRIM1, CSDE1, CSNK1D, CSPG4, CUL1, CUL3, CUL5, CYB561A3, CYB5R1, CYLD, CYSTM1, DAGLB, DDN, DDR1, DDX3X, DGKD, DGKZ, DIAPH1, DLG5, DLGAP4, DMAC2L, DMD, DSTYK, DVL1, DYSF, EEF2, EEPD1, EFR3A, EGF, EIF5, ENO3, ENPP5, ENTREP1, EPM2A, EPRS1, EPS15, EPS15L1, ERRFI1, ETS2, EXOC4, EXOC6, EXOC8, FBP2, FBXO45, FCMR, FHL1, FLNC, FNDC5, FXYD1, GAPDH, GAPVD1, GGT7, GHR, GLUL, GNA13, GOLGA4, GPC4, GPHN, GPR157, GPRC5B, GPRC5C, GRAMD1A, GRB10, HCFC2, HDLBP, HJV, HOMER2, HOMER3, HPN, HS6ST1, HSP90AB1, HSPA2, HTT, HYCC1, IDE, IGDCC4, IGF2R, IKBKB, IL13RA1, IL6R, ING2, IRAK1, IRAK2, IRS2, ITGA10, ITIH4, JAK1, JPH1, KANSL2, KARS1, KCMF1, KCNA7, KCNJ11, KCNJ12, KCNMA1, KCNQ4, KCNQ5, KCNS3, KCNT1, KIF13A, KLC2, KLF9, KLHL41, KSR1, KTN1, LAMP2, LGR5, LIFR, LIMS1, LIN7B, LRRC38, MAP2K1, MAP2K2, MAP4, MAPT, MAST2, MBP, MCU, MDM2, MET, METAP2, MGRN1, MIB2, MICU1, MIGA1, MME, MTDH, MTMR1, MTSS2, MVB12B, MYOT, MYPN, NAA35, NCOA1, NEDD4, NEO1, NEU3, NEURL1, NFX1, NGDN, NINJ2, NKAIN1, NLN, NOS1, NPC1, NR4A3, NSF, NUCLEOLIN, NUMA1, OAZ2, OBSCN, OPTN, ORAI1, OSBP, OSBPL1A, OSBPL6, OXSR1, P2RX5, P2RX6, P2RY2, PACS2, PACSIN3, PAK1, PALS1, PANX1, PARD3, PARD6A, PARVB, PDAP1, PDE4D, PDPN, PFKM, PHAF1, PHKA1, PHKB, PHLDA3, PIGW, PIK3CB, PIK3R1, PIP4K2B, PKD1, PKDCC, PLA2G4C, PLCD4, PLEC, PLEKHF1, PLIN2, PLIN4, PLPPR2, POPDC1, PPL, PPM1A, PPP3CA, PPP3CB, PPP3CC, PPP3R1, PRICKLE3, PRKAR2A, PRKCQ, PRKD3, PRKG1, PRPH2, PSTPIP2, PTP4A2, PTPN3, PTPRU, PVRIG, PXN, RAB10, RAB40B, RAB5IF, RABEP1, RACK1, RAF1, RALGAPA2, RANBP9, RAPGEF1, RAPSN, RARA, RASA4B, RASD1, RDX, RELT, RFFL, RGMA, RGMB, RGS10, RHOBTB1, RHOU, RIF1, RIPOR2, RNF114, RNF146, RNF31, RNF34, ROCK2, RPL36A, RRAD, RRP12, RTN2, RTN4, RYR1, RYR3, SAMD8, SCARB2, SCHIP1, SCN1B, SCN3B, SCN4A, SCRIB, SDE2, SEMA4D, SEMA6C, SERPINA5, SGCA, SGCB, SH2B2, SIRT2, SLC15A4, SLC16A10, SLC16A3, SLC19A2, SLC1A4, SLC22A3, SLC22A5, SLC24A3, SLC25A25, SLC25A33, SLC25A38, SLC25A42, SLC29A2, SLC2A3, SLC2A4, SLC2A5, SLC35D1, SLC35E1, SLC36A2, SLC37A4, SLC38A2, SLC38A3, SLC38A4, SLC3A2, SLC40A1, SLC43A1, SLC43A2, SLC44A2, SLC47A1, SLC49A4, SLC5A6, SLC6A6, SLC7A2, SLC7A5, SLC7A6, SLC7A8, SLC8A3, SLC9A8, SLN, SMAD3, SMAP1, SNTB1, SNX4, SNX5, SOCS7, SORT1, SOS2, SPIRE1, SPPL2A, SPTB, SQSTM1, SRPK1, SSPN, STAC3, STBD1, STEAP3, STIM1, STIMATE, STRIT1, STRN3, SUCLG2, SVIL, SYNPO, SYPL1, TAB2, TACC2, TBC1D10B, TIMM23B, TMBIM1, TMEM11, TMEM131L, TMEM150A, TMEM233, TMEM38A, TMEM38B, TMEM63B, TMEM97, TMUB1, TNFRSF1A, TNK2, TOLLIP, TOM1, TOMM7, TOMM70, TRDN, TRIM72, TRIP10, TRO, TRPC4AP, TSC22D1, TSPAN3, TSPAN7, TSPAN8, UBA52, UBAC1, UBAP1, UBC, UBE2D3, UBE2QL1, UBL3, UBQLN1, UBR3, UBR4, UCHL1, UCP2, UCP3, UPK3A, USP10, USP14, USP6, VAMP5, VAPB, VDAC1, VEZT, VPS4A, WHAMM, WWP1, XPC, XRN1, YBX1, YIPF1, ZDHHC2, ZNRF1
Column: mmc6.xlsx-Filtered_data_GTEx-Description

Genes (76): ACHE, ACTN2, ACTN3, ADCY2, ANK1, ANO5, ART1, ATP1A2, ATP1B4, ATP2A2, BEST3, BIN1, CACNA1S, CACNG1, CACNG6, CAMK2A, CAP2, CAPN3, CAV3, CDH15, CHRNA1, CHRNA10, CHRND, CLCN1, EGF, ENO3, FBP2, FHL1, FLNC, FNDC5, GAPDH, GPR157, HJV, JPH1, KCNA7, KCNJ11, KCNJ12, KLHL41, LRRC38, MYOT, NKAIN1, NOS1, OBSCN, OPTN, ORAI1, P2RX6, PACS2, PACSIN3, PARVB, PFKM, PHKA1, PLIN4, PRKCQ, PTPN3, RAPSN, RRP12, RTN2, RYR1, SCN4A, SEMA6C, SGCA, SGCB, SLC19A2, SLC22A3, SLC29A2, SLC2A4, SLC36A2, SLC8A3, SLN, STRIT1, SVIL, TRIM72, UBE2QL1, UPK3A, USP6, VDAC1
Column: mmc7.xlsx-Integrated_list-Gene_Symbol

Genes (73): ACHE, ACTN2, ACTN3, ADCY2, ANK1, ANO5, ART1, ATP1A2, ATP1B4, ATP2A2, BEST3, BIN1, CACNA1S, CACNG1, CACNG6, CAMK2A, CAP2, CAPN3, CAV3, CDH15, CHRNA1, CHRNA10, CHRND, CLCN1, EGF, ENO3, FBP2, FHL1, FLNC, FNDC5, GAPDH, HJV, JPH1, KCNA7, KCNJ11, KCNJ12, KLHL41, LRRC38, MYOT, NOS1, OBSCN, OPTN, P2RX6, PACS2, PACSIN3, PARVB, PFKM, PHKA1, PLIN4, PRKCQ, PTPN3, RAPSN, RRP12, RTN2, RYR1, SCN4A, SEMA6C, SGCA, SGCB, SLC19A2, SLC22A3, SLC29A2, SLC2A4, SLC36A2, SLC8A3, SLN, STRIT1, SVIL, TRIM72, UBE2QL1, UPK3A, USP6, VDAC1
Column: mmc7.xlsx-Integrated_list-Ensembl_gene_ID

Genes (33): ACHE, ANO5, ATP1A2, ATP1B4, BEST3, CACNA1S, CACNG6, CAV3, CDH15, CHRNA1, CHRNA10, CHRND, CLCN1, FNDC5, GPR157, HJV, KCNA7, KCNJ11, KCNJ12, LRRC38, NKAIN1, ORAI1, P2RX6, RAPSN, SCN4A, SGCA, SGCB, SLC19A2, SLC22A3, SLC29A2, SLC2A4, SLC36A2, SLC8A3
Column: mmc8.xlsx-Sheet1-Gene

Genes (35): ACHE, ADCY2, ART1, ATP1A2, ATP2A2, CACNA1S, CACNG1, CACNG6, CAMK2A, CAP2, CHRNA1, CHRNA10, CHRND, CLCN1, EGF, FBP2, GAPDH, KCNA7, KCNJ11, NOS1, ORAI1, P2RX6, PFKM, PHKA1, PRKCQ, PTPN3, RRP12, RYR1, SCN4A, SLC19A2, SLC22A3, SLC29A2, SLC2A4, USP6, VDAC1
Column: mmc9.xlsx-CHEMBL_Raw_data-Gene

Genes (14): ACHE, ATP1A2, CACNA1S, CACNG6, CHRNA1, CHRNA10, CHRND, KCNA7, ORAI1, P2RX6, SCN4A, SLC19A2, SLC29A2, SLC2A4
Column: mmc9.xlsx-CHEMBL_Strongest_binders_nM-Gene

Genes (75): ACHE, ACTN2, ACTN3, ADCY2, ANK1, ANO5, ART1, ATP1A2, ATP1B4, ATP2A2, BEST3, BIN1, CACNA1S, CACNG6, CAMK2A, CAP2, CAPN3, CAV3, CDH15, CHRNA1, CHRNA10, CHRND, CLCN1, EGF, ENO3, FBP2, FHL1, FLNC, FNDC5, GAPDH, GPR157, HJV, JPH1, KCNA7, KCNJ11, KCNJ12, KLHL41, LRRC38, MYOT, NKAIN1, NOS1, OBSCN, OPTN, ORAI1, P2RX6, PACS2, PACSIN3, PARVB, PFKM, PHKA1, PLIN4, PRKCQ, PTPN3, RAPSN, RRP12, RTN2, RYR1, SCN4A, SEMA6C, SGCA, SGCB, SLC19A2, SLC22A3, SLC29A2, SLC2A4, SLC36A2, SLC8A3, SLN, SVIL, TRIM72, UBE2QL1, UCP3, UPK3A, USP6, VDAC1
Column: mmc10.xlsx-Sheet1-Target

Paper: PMC13734776
